Paper: PMC5799303 (part 6 of 6)
Source: Rummagene, which extracts columns of genes from supplementary tables. Genes are given as human symbols even where the study used another organism, and not in the table's order.

Column: 41598_2018_19627_MOESM2_ESM.xls-106_Stem_Cell-ProbeID; 41598_2018_19627_MOESM2_ESM.xls-106_Stem_Cell-Symbol
Caption: 5 and the full dataset for the 131 genesets is provided in Supplementary Table **S13**  Supplementary Table S13
Genes (21): NCAM1, GJA1, CD4, ALDH2, PPARD, FGF1, CCND2, BMP2, IGF1, CCND1, ABCG2, TUBB3, COL1A1, DLL1, MYC, ALDH1A1, FGF2, CDH2, COL2A1, GJB1, CCNA2

Column: 41598_2018_19627_MOESM2_ESM.xls-107_Stem_Cell_Signaling-ProbeID; 41598_2018_19627_MOESM2_ESM.xls-107_Stem_Cell_Signaling-Symbol
Caption: 5 and the full dataset for the 131 genesets is provided in Supplementary Table **S13**  Supplementary Table S13
Genes (13): FGFR3, RGMA, BMPR1B, GLI3, FZD2, FZD7, LEF1, LRP5, GLI2, SMAD9, LIFR, GLI1, NOTCH4

Column: 41598_2018_19627_MOESM2_ESM.xls-108_Stem_Cell_Transcription_Fac-ProbeID; 41598_2018_19627_MOESM2_ESM.xls-108_Stem_Cell_Transcription_Fac-Symbol
Caption: 5 and the full dataset for the 131 genesets is provided in Supplementary Table **S13**  Supplementary Table S13
Genes (12): HTR7, MYC, EGR3, POU5F1, KLF2, KLF4, SOX6, GLI2, SOX9, PCNA, DACH1, HOXB1

Column: 41598_2018_19627_MOESM2_ESM.xls-109_Stress_Response_to_Cellular-ProbeID; 41598_2018_19627_MOESM2_ESM.xls-109_Stress_Response_to_Cellular-Symbol
Caption: 5 and the full dataset for the 131 genesets is provided in Supplementary Table **S13**  Supplementary Table S13
Genes (20): FMO1, CYP2C9, HSPB3, GSR, CES1, CYP2F1, GPX2, CYP1A1, HMOX1, EPHX2, XDH, CLU, HSPA2, FMO5, CYP4B1, HSPB1, DNAJA4, CYP1B1, GSTA1, HOPX

Column: 41598_2018_19627_MOESM2_ESM.xls-110_Synaptic_Plasticity-ProbeID; 41598_2018_19627_MOESM2_ESM.xls-110_Synaptic_Plasticity-Symbol
Caption: 5 and the full dataset for the 131 genesets is provided in Supplementary Table **S13**  Supplementary Table S13
Genes (18): PLAT, CDH2, BDNF, IGF1, NTRK2, PRKCA, EGR1, MMP9, GRM1, TIMP1, GRM7, EGR3, NGFR, NCAM1, EPHB2, NR4A1, EGR2, GRM5

Column: 41598_2018_19627_MOESM2_ESM.xls-111_T-cell_Anergy_and_Immune_To-ProbeID; 41598_2018_19627_MOESM2_ESM.xls-111_T-cell_Anergy_and_Immune_To-Symbol
Caption: 5 and the full dataset for the 131 genesets is provided in Supplementary Table **S13**  Supplementary Table S13
Genes (19): FAS, PTGS2, IL1A, IL7R, CSF2, EGR2, EGR3, RNF128, ICOS, PTGER2, TGFB1, TNFSF10, NHLH2, TNFSF14, ICAM1, CSF1, HDAC9, TNFRSF10A, IL6

Column: 41598_2018_19627_MOESM2_ESM.xls-112_T_Cell_and_B_Cell_Activatio-ProbeID; 41598_2018_19627_MOESM2_ESM.xls-112_T_Cell_and_B_Cell_Activatio-Symbol
Caption: 5 and the full dataset for the 131 genesets is provided in Supplementary Table **S13**  Supplementary Table S13
Genes (16): CD86, TNFSF14, TLR4, IL12A, CD4, HDAC9, CSF2, TGFB1, SFTPD, IL11, CXCR4, PRLR, HDAC5, CX3CL1, FAS, KLF6

Column: 41598_2018_19627_MOESM2_ESM.xls-113_T_Helper_Cell_Differentiati-ProbeID; 41598_2018_19627_MOESM2_ESM.xls-113_T_Helper_Cell_Differentiati-Symbol
Caption: 5 and the full dataset for the 131 genesets is provided in Supplementary Table **S13**  Supplementary Table S13
Genes (16): TLR4, KIF2C, RELB, HOPX, IL1R2, FOSL1, IL33R, MYB, TOX, ICOS, RUNX3, ID2, POU2F2, NR4A1, CCL5, RORC

Column: 41598_2018_19627_MOESM2_ESM.xls-114_Telomeres_and_Telomerase-ProbeID; 41598_2018_19627_MOESM2_ESM.xls-114_Telomeres_and_Telomerase-Symbol
Caption: 5 and the full dataset for the 131 genesets is provided in Supplementary Table **S13**  Supplementary Table S13
Genes (8): PIF1, DCLRE1C, IGF1, PRKCB, MYC, PRKCA, PLK1, TGFB1

Column: 41598_2018_19627_MOESM2_ESM.xls-115_Terminal_Differentiation_Ma-ProbeID; 41598_2018_19627_MOESM2_ESM.xls-115_Terminal_Differentiation_Ma-Symbol
Caption: 5 and the full dataset for the 131 genesets is provided in Supplementary Table **S13**  Supplementary Table S13
Genes (15): AQP1, MAFB, CYP27B1, NRP1, TAGLN, COL2A1, MAP2, GAD1, SMTN, KRT14, CXCR4, CTSK, SFTPD, TUBB3, KDR

Column: 41598_2018_19627_MOESM2_ESM.xls-116_TGFB_BMP_Signaling-ProbeID; 41598_2018_19627_MOESM2_ESM.xls-116_TGFB_BMP_Signaling-Symbol
Caption: 5 and the full dataset for the 131 genesets is provided in Supplementary Table **S13**  Supplementary Table S13
Genes (20): IL6, TGFBI, BMP6, INHBB, COL1A2, BMP2, GDF7, FST, COL1A1, PLAU, SERPINE1, ID2, MYC, IGF1, ITGB7, CDKN1A, TGFB1, IGFBP3, BMPR1B, COL3A1

Column: 41598_2018_19627_MOESM2_ESM.xls-117_TGFB_Signaling_Targets-ProbeID; 41598_2018_19627_MOESM2_ESM.xls-117_TGFB_Signaling_Targets-Symbol
Caption: 5 and the full dataset for the 131 genesets is provided in Supplementary Table **S13**  Supplementary Table S13
Genes (18): S100A8, TXNIP, EMP1, PTGS2, EPHB2, GLI2, MYC, SERPINE1, HMOX1, ATF3, THBS1, FN1, ID2, BDNF, MMP2, HEY1, TNFSF10, ID3

Column: 41598_2018_19627_MOESM2_ESM.xls-118_Th1-Th2-Th3-ProbeID; 41598_2018_19627_MOESM2_ESM.xls-118_Th1-Th2-Th3-Symbol
Caption: 5 and the full dataset for the 131 genesets is provided in Supplementary Table **S13**  Supplementary Table S13
Genes (13): LAG3, IL1R2, TLR4, CD4, CSF2, ICOS, CCL5, TNFSF4, SFTPD, CD86, IL6, SPP1, SOCS2

Column: 41598_2018_19627_MOESM2_ESM.xls-119_Th17_for_Autoimmunity_and_I-ProbeID; 41598_2018_19627_MOESM2_ESM.xls-119_Th17_for_Autoimmunity_and_I-Symbol
Caption: 5 and the full dataset for the 131 genesets is provided in Supplementary Table **S13**  Supplementary Table S13
Genes (25): ISG20, RORC, ICOS, MMP9, CSF2, CX3CL1, CD4, CLEC7A, CCL20, IL17RB, TLR4, IL23A, IL7R, IL6, IL1B, CCL2, TGFB1, CSF3, CXCL2, IL17C, SOCS3, MMP13, MMP3, CCL22, ICAM1

Column: 41598_2018_19627_MOESM2_ESM.xls-120_Toll-Like_Receptor_Signalin-ProbeID; 41598_2018_19627_MOESM2_ESM.xls-120_Toll-Like_Receptor_Signalin-Symbol
Caption: 5 and the full dataset for the 131 genesets is provided in Supplementary Table **S13**  Supplementary Table S13
Genes (19): IL6, CSF3, MYD88, CXCL10, LY96, PTGS2, CCL2, IL1A, MAP4K4, TLR4, TICAM1, CD86, CD14, IL1B, IL12A, IRAK1, NFKB2, IRAK2, CSF2

Column: 41598_2018_19627_MOESM2_ESM.xls-121_Transcription_Factors-ProbeID; 41598_2018_19627_MOESM2_ESM.xls-121_Transcription_Factors-Symbol
Caption: 5 and the full dataset for the 131 genesets is provided in Supplementary Table **S13**  Supplementary Table S13
Genes (9): SMAD9, MYC, E2F1, MEF2C, RELB, EGR1, POU2AF1, MYB, ATF3

Column: 41598_2018_19627_MOESM2_ESM.xls-122_Tumor_Metastasis-ProbeID; 41598_2018_19627_MOESM2_ESM.xls-122_Tumor_Metastasis-Symbol
Caption: 5 and the full dataset for the 131 genesets is provided in Supplementary Table **S13**  Supplementary Table S13
Genes (25): TNFSF10, MMP13, TIMP3, MMP2, MMP7, EPHB2, TGFB1, FN1, FXYD5, MYC, MMP9, CDH11, ETV4, PLAUR, CTSK, CXCR4, CDH6, IL1B, COL4A2, IGF1, MDM2, MCAM, MMP3, MMP10, MMP11

Column: 41598_2018_19627_MOESM2_ESM.xls-123_Tumor_Necrosis_Factor__TNF-ProbeID; 41598_2018_19627_MOESM2_ESM.xls-123_Tumor_Necrosis_Factor__TNF-Symbol
Caption: 5 and the full dataset for the 131 genesets is provided in Supplementary Table **S13**  Supplementary Table S13
Genes (19): FAS, TNFRSF10A, TRAF1, EDA2R, TNFRSF12A, TNFSF15, TNFSF4, TNFRSF10C, TNFRSF11B, TNFAIP3, TNFSF10, TNFSF14, TNFRSF13C, LMNA, LMNB1, TNFRSF10D, TNFSF9, NGFR, TNFSF12

Column: 41598_2018_19627_MOESM2_ESM.xls-124_Ubiquitination__Ubiquitylat-ProbeID; 41598_2018_19627_MOESM2_ESM.xls-124_Ubiquitination__Ubiquitylat-Symbol
Caption: 5 and the full dataset for the 131 genesets is provided in Supplementary Table **S13**  Supplementary Table S13
Genes (6): PRKN, HECW2, HERC5, MDM2, FBXW9, UBE2C

Column: 41598_2018_19627_MOESM2_ESM.xls-126_VEGF_Signaling-ProbeID; 41598_2018_19627_MOESM2_ESM.xls-126_VEGF_Signaling-Symbol
Caption: 5 and the full dataset for the 131 genesets is provided in Supplementary Table **S13**  Supplementary Table S13
Genes (13): PRKCB, PRKCA, HSPB1, PGF, FLT1, MAPK11, KDR, PIK3R1, RAC2, PTGS2, MAPK12, NRP1, PLA2G3

Column: 41598_2018_19627_MOESM2_ESM.xls-127_WNT_Signaling_Pathway-ProbeID; 41598_2018_19627_MOESM2_ESM.xls-127_WNT_Signaling_Pathway-Symbol
Caption: 5 and the full dataset for the 131 genesets is provided in Supplementary Table **S13**  Supplementary Table S13
Genes (19): PORCN, WNT3A, WNT10A, WNT16, CCND2, FZD2, MYC, LEF1, SFRP1, CCND1, FZD7, DKK1, RHOU, PYGO1, WNT4, WNT7A, LRP5, FOSL1, WNT5B

Column: 41598_2018_19627_MOESM2_ESM.xls-128_WNT_Signaling_Targets-ProbeID; 41598_2018_19627_MOESM2_ESM.xls-128_WNT_Signaling_Targets-Symbol
Caption: 5 and the full dataset for the 131 genesets is provided in Supplementary Table **S13**  Supplementary Table S13
Genes (35): CCND2, WNT3A, MYC, MMP9, CDON, PLAUR, SOX9, MMP2, MMP7, GJA1, FZD7, FOSL1, TCF4, CCND1, IGF1, FN1, ID2, GDNF, BIRC5, NRP1, EGR1, POU5F1, ANGPTL4, CUBN, AXIN2, IL6, NTRK2, CCN2, PPARD, FGF9, DPP10, LEF1, FST, PTGS2, DKK1

Column: 41598_2018_19627_MOESM2_ESM.xls-129_Wound_Healing-ProbeID; 41598_2018_19627_MOESM2_ESM.xls-129_Wound_Healing-Symbol
Caption: 5 and the full dataset for the 131 genesets is provided in Supplementary Table **S13**  Supplementary Table S13
Genes (36): TGFB1, ITGAV, PLAU, ANGPT1, IL1B, F3, COL3A1, FGF2, CCN2, COL5A1, TAGLN, PLAT, MMP2, TGFA, COL1A2, MMP1, CTSK, ITGA6, COL5A3, COL4A1, PTGS2, PLAUR, CXCL2, IL6, CCL2, COL1A1, SERPINE1, IGF1, CSF2, CSF3, ITGA4, HBEGF, MMP7, COL5A2, TIMP1, MMP9
